Gene lists read by software from the paper's tables and supplementary files (Rummagene). Names were converted to human gene symbols, whatever the organism studied; row order is not kept.

Genes (7): NCAM1, TNFRSF8, CD33, CD5, CD19, CD22, CD7
Column: biomedicines-04-00012.nxml--Antigen_Target
Caption: been conducted with type 1 RIP–containing ITs in comparison to dgRTA- or RTA-containing ITs (**Table 2**)  Clinical trials with plant toxin-containing immunotoxins for cancer therapy #EpCAMCD33CD19CD5HMW mel. agCD19/CD22CD772 kDa gpIL-2R (CD25)CD5655 kDa gpCD30CD22

Paper: PMC5344252
